Paper: PMC11373664
Gene lists read by software from the paper's tables and supplementary files (Rummagene). Names were converted to human gene symbols, whatever the organism studied; row order is not kept.

Column: jkae131.nxml-Table_1-Gene
Genes (6): EDN3, EDNRB, KITLG, MITF, PAX3, SOX10

Column: jkae131.nxml-Table_2-Gene
Genes (7): EDN3, HERC2, KIT, OCA2, PAX3, SLC24A5, TYRP1
